Paper: PMC12737344
Source: Rummagene, which extracts columns of genes from supplementary tables. Genes are given as human symbols even where the study used another organism, and not in the table's order.

Column: toxics-13-01075.nxml-Table_3-Gene_Name
Genes (13): TCEAL1, STAT3, CES1, CPEB1, IARS1, SLC35A2, UPB1, TPMT, DPYS, CPB1, CES2, GSTP1, PDK1
